Gene lists read by software from the paper's tables and supplementary files (Rummagene). Names were converted to human gene symbols, whatever the organism studied; row order is not kept.

Genes (274): RFTN1, LSM4, TENM1, C6orf89, IQGAP3, GPX6, TLR3, FNBP1L, SNX3, PON1, MOK, GCK, OR2T2, ARPC5L, CBL, HUS1, HMGB1, WNT3, PDGFRB, TCAF1, DVL1, LRP4, RCL1, SALL4, FAS, CIITA, KIRREL3, MAPK3, MYOCD, CACNA1A, ITPR3, FLT3, TBC1D2B, SOX2, GTF2H4, BST2, STARD3, CCT4, BAMBI, CDIPT, GALNTL5, PER1, MRGPRX2, EPHA2, GALNT13, SLC25A42, TOPORS, KHK, NMNAT2, CACNB2, GCC2, FOXP3, OR8D2, NYX, ADORA2A, FAP, SBNO2, GDI1, RBP4, STK3, SH3GL1, H4C1, RGS21, SAV1, TNFRSF10B, MRPL22, CUL1, TBC1D25, SYNPO, GJA1, COL3A1, LGMN, SUV39H1, FGF8, RAC3, CKLF, KRTAP10-1, INCA1, RPUSD1, PIK3R2, APLP1, SIGMAR1, HCFC1, ADGRL1, HCAR2, BBC3, HTR2C, ADAM22, CLSTN3, ATP5MF, MTARC2, SELPLG, GPR15LG, CALM2, PNLIP, NRG3, THBS2, NEK7, CTLA4, TPR, STAT5A, VAMP5, PINX1, ANAPC7, SIRAL1, BCL3, PIK3CA, BMAL2, LAMB2, RAP2A, KLHL28, PILRB, NOP14, HEXB, HYAL4, ZNF280D, IL2RB, NCMAP, WNT3A, GRIP1, SPAST, MORF4L2, RALA, MFN2, ZBP1, TENM4, BRD2, ATP1A3, TBC1D30, GNAZ, PLPP3, XCL2, GNAS, UTS2, EPC1, SLITRK5, LDB2, ATP11A, RXFP3, ANOS1, CASP8, POLB, TBL2, SMPDL3A, TXNDC5, AANAT, HSPA5, PPP2R5B, NF1, PSMA5, CHST13, H2AX, NOP10, KIF19, TATDN2, DDX60, RADIL, PIWIL2, SRPK2, ACADSB, DCAF10, RARA, PTPN23, SLC25A28, CDKN1C, MAG, P2RX3, MBD3L5, NGDN, CRYL1, HLA-DRA, PDGFA, CD86, OPRM1, HRC, B4GALT3, SCN4B, TADA2B, CYP11B2, KDELR2, MMACHC, ZP3, ID3, CDK5, CD28, RASEF, RGS1, PACSIN1, TMOD3, ARL4D, SDC4, FGF10, CLEC6A, SH3GLB1, BMPR2, ERN1, GJB6, EEF1E1, CD276, GBX2, ATP1A1, ADAMTSL2, STK17B, SPPL2A, ROBO1, OR2F1, CCR6, ADAMTS5, REST, PIAS2, EEF2K, PCDHB5, FZD3, ILK, HFE, BDKRB1, CACNA1G, CHEK2, SNX20, E4F1, HLA-A, CEP41, EDNRA, CCL4, ORC3, OR4K14, SLC45A3, PARVB, SYDE2, RAD50, NOL6, RAPGEF1, AP3D1, HPS4, FOXJ1, FEZ1, MRE11, OCM2, N4BP1, SOCS2, BNIP3L, PUM1, REC8, GSTM4, KMT5A, PPP1R15B, TAOK2, RPL5, RUNX3, LCP2, WDR77, PLXNA3, MAL, PLD6, ACER1, CXCL2, CD3G, RGS4, CFTR, SNCB, ODAM, ADIPOR2, PIAS1, NPY, PIK3R5, H2AC7, GGT1, MAP3K1, AP4B1, HSPA8, FBXO2, PSMA7, PKM, HES1
Column: pone.0200003.s006.txt--Unnamed_560

Genes (276): TYMS, WDFY3, OR51D1, PSMB5, JAK2, PYDC2, ATIC, S100A6, BBS2, RUSC1, NEFL, USP4, CLCA1, SETX, GGA3, DDR2, AADAC, FGF12, PDE1A, LRRTM4, PKD2L1, MMS22L, SNCA, PSMD12, CD40, LCP2, KCNAB1, RBBP5, NKX3-1, BCL2L11, C2CD3, LIG4, MARF1, NMUR2, FOXC1, RNF31, CLEC2A, SLC39A5, GSTM3, TMEM79, CYCS, HBB, RAP1GAP, ELF5, GHRH, SMAD2, REN, INSIG2, PRODH, FZD3, DKK4, EARS2, RUNX1, NEK11, CTH, UBB, FIS1, RAB11A, SLC4A5, CHRNG, POU4F1, VAMP4, CYLC1, SLC22A5, AJUBA, RBP4, AGO1, IFNA1, COQ8A, PHF13, ARNT, DPYSL3, S1PR2, IRF9, PLN, DPYSL5, SLC39A13, CEP57, NANOG, DRD4, CLMP, IL20, SEMG1, SERPINB4, MIS18A, IL33R, FOSB, PTK2, TRMT61B, DDX39A, ANXA8, ZNF335, ATG5, ERCC6L2, MRPS24, PRKG2, SPAG5, SREBF1, GABRD, MT2A, ZBTB7C, SLC2A14, NRROS, PSMC1, RARA, RHOB, PDE3A, TAB1, CCNA2, KIF12, ITIH2, PSMB4, NFIA, EGF, SERPINB3, WASHC1, KRT2, SREBF2, SMAD4, CIT, MGMT, NCOR1, HLA-E, CDK7, NDUFA10, GPR37L1, NPY1R, FGFR1, VCP, KAT2A, SERP2, OR11H4, CYBA, ALDH5A1, RAG1, ATP2C1, CNOT12, IL20RA, SLC6A4, F10, MSH6, CLEC10A, KCNK17, GRIN2C, PRAME, FFAR4, DHPS, AKIRIN1, GPC5, IRX5, GABRB3, AEBP2, CXADR, SRD5A3, IRS2, NCOA1, CTNNB1, WNT1, RICTOR, RPL38, PAQR3, FCRL4, SPINT3, DNAAF6, BIRC7, KLRK1, CCDC120, WNT4, BLVRB, APOBEC3D, HLA-DRB1, SEC23A, OSBPL10, TP53, NANOS3, SLC5A7, CASP3, PDGFB, EIF4ENIF1, PLXNA4, NCOA4, KLHL20, SMC1A, GDF2, NOS2, ECE1, H4C15, FGF23, NLGN1, RACK1, PCSK9, EPHA4, CD226, SRRM2, LY6H, PRDM9, SYPL2, RPL31, ADCY7, KLHL3, APC2, NEK5, ADAM9, RPL28, BCHE, ANXA1, HOXD13, STXBP5, CERS1, CCNH, DNM1L, GABRR2, PPIP5K1, APOA1, TDRD9, PSMB1, ADRB1, HS3ST3A1, TET3, RNASET2, RNF141, KCNK10, KRT78, FMR1, RPS27, CYP1A1, DNAJC2, REV3L, CNTN6, ELFN2, MED10, DUSP10, ITGB2, PLPP7, U2AF1, AP1B1, IRAK1, SF1, RALA, EXTL3, TAS2R8, ANKRD1, SNAI1, RPS15A, TSPYL5, ERBB3, HLA-F, TUBA4B, NOD1, HERC2, HSD17B4, PML, MYPN, CHRNA10, NR4A3, DGKZ, LRRC4B, TNFRSF21, CDK13, IFNA8, NEDD4L, CARD8, ATF2, NCOA3, INHA, TREM2, TM9SF1, TBC1D8B, ADGRA2, NOG, CSRNP2, TRAF7, DYNC1LI1, ANGPT2, LRP1, RPS3
Column: pone.0200003.s006.txt--Unnamed_561

Genes (279): RNF168, NPY2R, DSP, PIK3CA, SIRT5, ABCC8, CDK2, RND1, ISG20, REST, ENTPD4, SEC14L4, CSF1R, OR13C3, SCN5A, GORASP1, PDE6G, PVALB, FGFR4, AVPR1B, RPL17, SCN3B, ATP1B1, ZNF22, NRG1, ARRB1, AP1M2, IFNA21, TNNI3, PSMB4, KCNK6, ABTB1, RYR2, TBCA, ATP2A2, SERTAD3, VEGFC, CLASP2, CDC73, EREG, ZNF280D, HACD3, TMC2, TRIAP1, CD276, RAPSN, FGF21, CHST2, GPSM3, PDLIM1, RAC1, DNMT3A, RNF180, GALK2, ZNF649, ULBP3, PSMA5, BYSL, IQGAP2, ZIC1, NBN, ERCC3, LGI1, RAB31, ECHS1, SEC24D, SYTL3, USP33, CXCL12, LZTS2, SNAI3, SEMA5B, ISLR2, DCAF10, KIF2C, PRKCD, MAZ, PACSIN1, ADORA2B, GGCT, VAC14, MMP13, PIK3R4, TNC, LEP, HAMP, SSRP1, TICAM2, NPY1R, PRKN, GRM4, NAIP, SPTA1, SLC25A46, AP3B1, CPD, RAB27B, PSMC4, RPS6KC1, NEK1, UNC13D, UBQLN2, KIF23, ORMDL1, RAB35, NF1, ANXA11, PLPPR5, H3C2, ULK2, OXTR, STX8, FYN, CLSTN1, ARHGAP5, AFP, MAP4, RAB11B, PLCD1, STC2, FGFR3, MVP, PARVA, NAP1L1, ANXA4, OLFM1, FADS2, JAK3, RASA1, TPT1, PCDHA7, PSMB2, ANGPTL4, NR6A1, PIK3R1, ATG4B, PDK2, ZMYND11, HTR1A, RNF8, UVRAG, FRMD7, THOC1, FGF20, TYRO3, EMD, AKT1, ADRB2, MUC20, RAP1A, RAMP2, NFE2L3, SLC27A1, ST3GAL3, EFNB2, AADAT, AURKA, MMP2, RPS19, ZNF536, STARD7, GBA2, TNNT2, PSMC2, CPEB3, TCAIM, STX7, NR2C2, NUP54, ARRB2, GFRA4, EIF4EBP1, PDE2A, CFAP46, UBE2A, CDKL3, OR1J2, PRSS22, SYT4, GTPBP4, SLC3A1, CASP2, SPATA18, IL4, PTCH1, GPER1, SMAD2, SNRPC, IL27RA, TRIM32, SIGIRR, GSK3B, SCNN1B, SFRP2, IKBKE, DECR1, CHN1, NME2, BBS4, BCL10, UMODL1, BAIAP2, NFKBIZ, CLEC6A, CCT3, POSTN, DCN, EPB41L2, HLA-DPA1, FGF4, MED19, PBX2, PARP4, ANAPC2, ARIH2, MYC, ZNF16, PTGDR, KLK6, STUB1, RORA, MGST1, ING5, SYTL5, NIM1K, RFLNA, MRPL1, CENPV, ZAP70, IL17A, MAFK, IMPA1, MED7, MSH2, PPP1R9A, INHBB, OPN4, LRP4, CYBA, HAO1, INSIG2, CSRNP3, SIPA1, POLR2M, PLCD3, PIGG, ID1, HS3ST6, SEMA5A, HTR5A, SBF2, PICK1, CCDC28B, ALG9, WNT16, DUSP3, DUSP4, FLNA, VCAN, IL27, SLC2A6, IRAG2, PRKCE, DPYSL3, TAOK3, TXNL4B, SOST, CDH3, BMPR2, USH2A, NEK6, PGM3, TXN, EPHB2, SMAGP, BACE1, ATP2A1, LRP1, GABPA
Column: pone.0200003.s006.txt--Unnamed_562

Genes (274): SLC5A8, TET2, MRPS22, DECR1, PVALB, STRN3, CDKL4, CLN3, SLC13A4, TNFSF4, GBA1, MAST2, IL4, UBE2B, PSMD3, CLASP1, HEPACAM2, MYLK, HNMT, NPHP3, BBS10, RIPK3, NPY2R, BEST1, CDK1, PTPRT, FZD2, KLHL3, PKHD1, GHRH, PDE9A, M1AP, SPTSSB, GNAI1, AP2A2, KLF15, ATXN3, STAP1, APEX1, GSDME, PLPP3, ROBO1, SRGAP2, CHRNB3, PIAS2, RPL19, GRIN2C, TXN2, CALM1, HOXA2, OS9, BIRC5, DLX5, GPR149, FOXD1, FLRT1, MCU, INS, LAMA3, SLC22A16, MEN1, HNRNPU, HSD3B2, GABARAP, CERS2, SDHD, NTRK3, TCF15, AREL1, SLITRK6, RAB8B, CTNNB1, SWAP70, CAPRIN2, VIRMA, RPL29, AURKB, DNAJC15, HTR1B, NT5DC3, PRKCE, AP4B1, CHD4, VAMP7, STRIP2, TRAF6, LILRB2, DNM2, ZNRF2, GUCY1A2, RAE1, NPTN, BAD, PDGFA, CHI3L1, INPP4B, VEGFA, HOXB4, ADAM29, NDRG2, RASAL1, NPY5R, G3BP2, DMC1, SPEF2, PDE4D, CD40LG, RPLP1, BCL6, ASB2, TBX1, OR5AK2, STAB2, UPK3A, TBPL1, GBX2, ADRA1A, NAMPT, PLPPR5, NME2, GPR32, EPS8L1, AP2M1, LPCAT1, TSN, GTF2I, MYL7, RPL7L1, RING1, PAXX, EP400, INSR, CTSZ, PACSIN2, RAD23A, GRB14, GATB, DRD3, ITGA3, PEF1, RAB6A, GNPTG, SKP1, LZTS2, MYCBPAP, NENF, KANK2, ABHD3, MATN1, AKT2, RASGRP1, AP3M1, RNF8, NHLH2, OR9G1, CHRNG, CYP26B1, LAMP1, SRPRA, MAGEA2, PSMC2, MRPL18, RGPD5, GRXCR1, CPAP, TFRC, PPP1CC, TDRD12, FZD10, SLC44A2, TPH2, FKBP1A, CDH7, FCGRT, AKAP5, UBE2G1, HTR2B, MYC, ATG5, TEKT3, PSMC6, WNT2, ACACA, NACC2, SLITRK5, KAT5, IL7, NUAK1, APOD, ZFYVE9, TFPI, TLR9, STC1, DAPK1, ASNSD1, HADH, ATP8B3, ATP13A5, YEATS4, GLI1, CTTN, TRIM40, ZAP70, PSMB3, TICAM1, PSMD13, CENPO, RNF122, TNFSF12, SVOP, RDH8, VPREB3, RBBP6, FAM20A, KCNB1, PKD1, ZPR1, PPP5C, CFI, CABS1, SATB1, BRCA1, SFXN5, ENPP1, NEDD4, BAK1, NET1, BAIAP2L1, STATH, ELF4, UNC13D, ZFYVE16, ICAM1, ADRB2, DOCK2, SIX2, A2M, BMP3, PPARG, ILDR2, COPB1, FSHB, CX3CR1, SMARCA4, PDE3A, ENPP7, ABI3, AARS2, CEPT1, NR2F6, DYNLT4, SLC6A17, CFLAR, LGR4, CHMP3, ACAD9, HRG, TFPT, H3C11, THEMIS, PARP1, CD109, YWHAH, RFC5, TPPP, CHEK1, PFKFB2, ENC1, H2BC11, RNF11, LEP, RPL8, CNOT9, CSTB
Column: pone.0200003.s006.txt--Unnamed_563

Genes (270): PSMB2, VAX1, CCNG1, RING1, ATG7, FKBP1B, ANXA1, ALKBH1, ATP13A1, RPL3, UTP6, OR56B1, PTPN1, CNOT2, CDC6, CDC20, KRT16, OMD, GJB6, FCHO2, SLC4A9, GK2, CARMIL2, TNFRSF1B, NDUFS6, SRRM1, HSP90AA1, KIF5C, CHUK, KIF3B, PSMF1, JUN, BAMBI, SLC12A1, APAF1, PSMB4, GPR173, EPPIN, ARFIP1, SNF8, PRDM6, SQSTM1, DDX3X, HLA-DOA, PDGFB, GATA6, PRKD1, RPE65, HMOX1, CCL3L1, CHST2, CCDC77, TAB1, ATP5F1C, THBS1, KRT18, PHKA1, UXS1, SCARB2, RYR1, GHR, CDH13, AKT1, ANTXR2, EIF4A1, TGFB3, GLYAT, FLNA, MVB12A, AACS, VTI1B, EWSR1, FEM1A, TRPV4, ARX, MRC2, AMIGO1, EIF4G3, NRXN1, ALB, DHFR2, SYNCRIP, TKT, ATP8B3, SAA2, SEC24B, PRKAR1B, TOR1B, GMCL1, MTREX, TBC1D3C, FOLR1, ABCA5, SLC39A11, CRBN, KAT5, ITM2C, XBP1, OR10W1, ATRN, OR4N2, MTARC2, U2AF1L4, AXIN2, KLF4, UBXN1, AMBRA1, SDHAF4, KCTD11, DYNC2H1, CAPN10, KIF13A, DTNBP1, AUH, CD2AP, LPAR3, UBE2D2, GHRL, PARP1, WFS1, TFPT, MMP13, UNC5A, ECSIT, SPDYE1, EIF2AK4, H2AP, PTPRZ1, NFKBIL1, PDLIM5, PRPF19, OR51I1, ATP5F1A, SKIL, PPP1CC, DNAAF5, EPX, DHRS3, SUZ12, ZPR1, DUSP1, HYAL2, RIPK3, RAB21, NRAS, CHEK2, CHRNB1, NPY1R, DOCK11, HEATR1, TRIM11, ATR, SYT17, DIO3, NOP58, LHX2, EZR, HMGB1, ACACA, MRPL22, PGLYRP3, STING1, MAP1LC3A, ESRP2, LGALS3, ANGPTL3, IRS1, IL13RA1, CDH4, LMLN, TK2, PYCR3, LMOD2, UBR1, NDUFB11, CEBPA, SLC39A13, CACNB4, RNF112, CDC34, CSK, P2RY11, ANO3, RAP2B, ZNF385A, CCR5, DHX58, IFT81, PSEN1, ACD, CTNNB1, UBC, NEFL, TRPC6, HLA-DRB5, GLI1, CASP3, SMARCA5, DVL2, AFG3L2, RTP2, ZEB1, ULBP3, TGFBR2, ANKRD54, PLP2, CCL20, ARFGAP3, KCNJ10, NHLH2, NR1I2, PPOX, DCAF13, PSMA1, UTS2R, NONO, RNF217, NUMA1, RGS14, CIDEB, PTPRO, HUNK, HLA-DRB3, EPHA4, PDE2A, NPPC, TOMM20, NOTCH1, GMFG, OMA1, PDE3B, AFDN, ZP4, MGME1, CD80, CD6, MARS2, CXCR3, GK, TMOD1, PPIAL4F, RAB30, DCTD, NAV3, CLEC1B, CCAR1, STOML2, NFKBIE, ZMIZ1, NPTN, KIR2DL2, CIMAP3, NPR2, PTPN23, SLCO2A1, MTNR1B, ZNF335, TSHR, PSD3, ZNF486, BCL2L11, TCF19, HAGH, TNFSF4, FGF8, H1-4, FAR2, PLAU, P2RX7, TOMM70
Column: pone.0200003.s006.txt--Unnamed_564

Genes (274): KATNB1, NTS, KRT85, KCNC1, MRPS26, BSX, OSBPL6, CARTPT, TOMM20L, CKS2, COX18, ATP1B2, AMOT, USP9Y, PPP2R3C, TRIM34, LIN28A, UTS2R, IFNG, OGN, ENPP1, HM13, PLK2, ADCY3, NEK7, SFRP1, PRM1, CIITA, MUSK, DACH1, HAUS6, MNAT1, NECAB3, FLG, DRD3, STOML2, DBI, RIGI, MMD, SF1, AEBP2, RNF7, ERAP1, NTF4, RSPO3, CYP4F2, CCND1, WNT7A, IL6, ZNF418, HORMAD2, HYKK, H4C3, CDC16, RHOB, GH2, NOS2, NOTCH1, TBC1D10C, PELI3, DCN, FOXP1, PTPRN2, ARRB2, ATP2B4, KRAS, PLA2G12B, NUCLEOLIN, CELSR3, SERPINB3, SLC7A14, ADRB2, EXOSC7, FLCN, GNG2, H4C8, ERI3, CCT4, TET3, CDK4, VAMP8, DRD4, LYN, MYOM1, FGFR4, HMGB1, ATR, SIRT3, UBE2D1, H4C11, CD8B, MPIG6B, ORM2, GOLGA4, APC2, PIK3R2, KCNIP1, RACK1, TOR1A, EPS8L2, TAS2R43, TEX14, TMEM17, AURKB, PDIA5, KRCC1, TENM2, CDK10, ESRRA, CCR7, CLIC6, MAFK, TRMT11, HLA-DRA, CDC42, STMN1, TMED9, DOCK10, OR52I1, KCP, ACOT4, CCL21, OR7D2, GDNF, NDC1, PTDSS1, PDIA2, PTAFR, CD36, TRIM24, ERC2, CLCN1, PRKX, NEIL1, PPP3CA, PSMC5, WNT10B, MAPK10, IFT56, TCF7L2, DIS3L, RCC1, LAMC1, NANOS2, STX4, TRIM68, AIMP1, UBASH3B, OR10T2, TAF1L, NRBP2, IL36R, GREM1, QDPR, GLI1, CAV1, CYTH4, CER1, CCL5, E2F3, DNAJA1, SFN, ADCYAP1R1, RPS6KB1, WT1, BMPR2, BBC3, GRIN3A, TP53BP2, KEL, KIT, ARL13B, ANKRD1, IQGAP1, TMEM201, SLC26A6, OR1D2, UFL1, OR2L5, CEP43, CIMAP2, CCNK, GGT1, CCKAR, RAB3B, CDKN2A, FOXS1, H2AB1, PSMG2, RBBP7, MBNL1, FOXD3, NOTCH2, AP3S2, PELI2, SPTLC2, SRPK2, NDUFAF3, SEMA5A, PTGER4, ALKBH1, PSRC1, MMP21, TBXA2R, MORC1, SMAD9, DDRGK1, HK2, CPLX2, RAB3A, IFNA10, ONECUT2, PRKCE, SCN9A, SUDS3, CNIH1, SIPA1L2, NKX3-2, CXCL8, PSMB11, SLITRK4, IL24, ACOD1, POC1B, SHCBP1L, ANXA2, MMD2, SYBU, SLC35A1, GRM1, DESI1, HLA-DRB3, BTBD6, TEC, ATP7A, POU1F1, DEFB119, B4GALT3, HDAC5, HTR3A, AGRN, MRPL13, PIK3R1, CMPK1, ACOT7, FGF2, RGS22, WNT5A, MISO1, OR2G3, TDP1, PKD1, PSTK, DUSP15, TK2, RPE65, PSMB5, SKIL, ELMOD2, TIMM23, SOX9, JADE1, UBQLN4, DLX2, VIM, PDE4B, SCG2, PF4, DLGAP1, SLC15A4, ADCY5, CTPS2, RNASE7, MEST
Column: pone.0200003.s006.txt--Unnamed_565

Genes (269): SPDYC, ERBB2, PIK3R4, GNAT1, AGTR2, UROC1, PNPO, VRK3, C1QTNF1, IL1RAP, VSX2, SEMA4A, LY9, BUB1B, REC8, TMEM91, CHAD, MICOS13, LST1, POGLUT1, CDKN2D, ERN2, TBX5, PTPN11, TSG101, SCYL2, THBS1, HTR4, HERC5, GALR1, TRIM31, GNAO1, GLMP, SLC9C2, RNF181, ELAPOR1, PRKCE, KPNB1, CLIC1, AKR1D1, NTSR1, ATP6V0B, CSRP3, NDUFAF1, MAVS, PAX8, ACTN1, SHMT1, NPPA, ELAVL1, SPPL2C, FABP4, EHD3, ADCY1, PKD1, NLRP12, IL1RN, SHANK1, PIP4K2B, MYOD1, TFR2, CCL23, BMP6, CST1, SH3GL3, CRX, LETM1, LIMK2, CDKN3, OGN, VLDLR, FASTK, IGLL1, RACK1, DLGAP3, TUBB1, MRPL37, SCD5, DEAF1, CACNA1B, IL17F, CXCL6, CEBPA, MRPL18, STAR, AGR3, ALDH3A2, SMARCE1, KLF4, DEDD2, DDR2, IGF2R, DNASE1L1, ODF2, TNKS2, SOX18, GPR135, H4C14, GALNTL5, MYOC, AFG2A, ING4, RGS7, KIF16B, PPARD, DHRS3, RAD50, BACH1, PATZ1, BEX3, CACNA2D4, TNFSF14, LIF, FUT8, SQSTM1, STK38L, PSMB6, TFAP2C, IRF7, WNK2, DSE, MIXL1, GABRA2, UBE2L3, H1-7, IFI27, ARRB1, ADIPOQ, PTK2, NUP62, OR11H12, JPH1, STAT5B, OR6B2, ANGPT4, KDM4D, OR10A7, SLITRK5, NABP1, RPTOR, MYLIP, UHRF1, AKAP8L, PRKACG, RAG1, UNC13A, CSF1, EVI5, KRTAP19-3, SCX, PTPDC1, SPINK1, SPMIP6, CARTPT, TAF1L, CLDN7, NUP107, CPS1, CREBRF, TLR5, CYP2F1, IFNA4, HSPA1B, DERL2, KIF3A, RBPMS, SLC11A1, KCNJ1, CD24, TYMS, USP11, ADCY6, FBXO32, CCDC39, CDK2, HSP90AB1, CLASP2, KCNJ2, MMP14, PDE4C, SLC2A12, ANGPTL4, TMED10, KIF2A, ITPR2, DPY19L2, NOD2, GPLD1, SERBP1, PEX14, AKT1, HINFP, SRP68, COPS4, ITPR3, MAP2K2, NKX2-5, GALNT17, HSPB1, FOXN1, HSF2BP, FXYD7, ARL6IP1, ZDHHC21, JAK2, PPP2R5C, VPS36, RPL14, GTF2H2, RGS20, IRF4, FBLN7, BCL2L11, NRG2, HUS1B, ESR2, ATCAY, PTPRT, ATG9B, NPFF, FZD1, DNTTIP2, FOSL2, SLC25A39, NPR2, OR51E1, HTR2B, SCN4B, SLC6A4, MRPL52, TTYH1, FGF7, POLE3, DGKQ, SLC20A2, BIRC3, RPS27A, CYBA, RET, PHF12, GABBR2, TWIST1, KLHL22, GDE1, PRKAR1A, MYH1, PDZD7, RNF123, LAPTM5, HIF3A, TMEM79, CDH2, SF3A3, MAPK8IP3, DAXX, DSTN, TNF, AGPAT3, OPA3, RUNX1, PTPRF, SIRT1, DVL1, ZNRF1, LPAR3, COL5A2, MECP2, PTPN1, SLC1A4
Column: pone.0200003.s006.txt--Unnamed_566

Genes (270): H2BC12L, CCL19, LAT2, MMP27, OR8H2, NUDT1, RXRA, CAVIN3, LRRC46, DAPK3, ACSL6, CAV2, WNT5A, TLE4, PLCG2, SLCO4C1, PRKCSH, DGAT1, GSR, CARF, HESX1, FSTL4, CD36, MICU1, MAD2L2, SIX2, FGF8, MRPL3, UBE3A, CLCA4, CYBA, PRKX, LRTM1, MKI67, DHODH, BRCA2, RPS29, EIF4A1, TFDP3, WBP11, FCN3, PHF8, RANBP1, IRAK2, GHR, FOLR1, RPL34, CXCL13, PKP2, H4C4, SUFU, DRD2, TP73, ASH2L, GPC3, ZNF100, SLC17A7, PXYLP1, VPS4B, GABRR2, SRD5A2, SEMA5A, RCAN3, NRAS, C5, CCL2, GRM7, GDNF, SKP1, FPR1, UCP3, HMGB1, TENT4B, GJA1, AP1G2, PAWR, ATP6V0D2, EIF4A3, FYB1, TRPV1, SLC26A7, VNN2, CNTN4, OPRD1, LTF, LILRB1, TUBB3, VPS52, CHST14, IFNA10, ACTN4, GATA3, FOSL1, LIN54, GUCY2D, RNF5, FZD4, IL11, OR11A1, CDC25A, GART, ABCG8, ADAM10, SPICE1, UHMK1, THBS4, KCNA5, KLHL24, PSMD10, OPRM1, ITGB1BP1, EXOC7, PDE4D, NUAK1, CCL11, KRT23, VPS16, SSH1, SIRT2, PSMB7, PIN1, USP8, PELP1, NEFH, FGFR1, HPS4, DLX4, CBX7, C2CD3, BPNT1, PTPN1, PAIP1, SNAP23, CUL5, GSTO1, AIMP1, PHACTR2, TWSG1, MMP14, OASL, RIGI, APOBEC3H, TP53, ADAM15, MVP, NLRP1, MALT1, HMX3, ANKRD1, HMGN5, EPHA7, ZNF593, RAB1B, FKBP1B, DGKH, GTF2H4, MAP3K20, IL17RC, CSH1, MR1, DCX, IL12RB2, TRPC3, ATP6V0B, PUM2, NOX4, CDKN1C, GALNTL5, FASTKD2, ITGAE, AEBP1, COPS5, RHBDD1, GALNT13, FBXO36, LIF, RBBP5, STK32B, S1PR5, AURKA, CDK13, NT5C1B, TWF1, DLX3, NOP58, RAB3GAP1, TYRO3, CDK10, WNT10B, SPAG9, IFNB1, ITGA11, TINAG, U2AF2, TRAF6, RO60, SERPINB12, KATNAL1, PIBF1, ATP2A1, CGAS, MTMR8, ARTN, OTUB1, UNC119B, SLC38A4, RPL37, ANG, MGARP, CDC42SE1, DSTYK, RPS3A, DDX1, RAB1A, KRAS, HNRNPU, ZMIZ2, SLC1A2, PTPRN2, WAS, GATA2, RBPJ, BTC, CYP39A1, GBA1, PHOX2B, ITGA6, MOGAT3, JPH4, DOCK7, RPRD1B, RAB7A, ADIPOQ, PKD2L2, SOX8, TLR6, MYO10, B3GNT4, RCC2, NUP62, TRPM6, PKIG, PELI1, TRAF2, SART1, CIB1, PCSK7, POLB, NR2C1, HCK, KCNJ13, UBXN1, ARRB2, ADAMTS12, IGFBP2, ENAH, CACNB1, MLXIPL, FXYD2, SRGAP3, CRTC1, PTEN, ADGRE1, NRP1, TUBA3E, SMN2, SRPX2, PPP1R9A, DISP1, CHEK2
Column: pone.0200003.s006.txt--Unnamed_567

Genes (274): PSEN1, INCA1, AGL, NKD1, NFATC4, FOXE1, CERS2, LRP5, PEX3, AIDA, BRCA2, SLC35A5, RRAGB, PLA2G1B, KLHL33, PLEKHG7, GPR37L1, KCND1, DZANK1, SLC6A4, RORA, SIRT1, NUP107, NAGK, ECT2, MTG2, CEP72, EEF1A1, NUDT18, CTDP1, PLXNA2, CPT1B, KAT2A, LRWD1, BBS12, CUL1, SYNGAP1, ZNF385A, ITIH1, ATP1A2, STMN1, BAG5, VCAM1, CDKN1C, DPH3, CYP4F2, GLMP, TNPO3, EIF4ENIF1, PKDCC, F10, DCLRE1B, ROBO1, PRDX4, RNF115, DMTN, FERRY3, RAB9A, UNC13C, OR2AT4, NOX3, BPIFA3, BRDT, SOD3, FSHB, HSPB1, SLC19A2, ZDHHC7, PROKR2, ZBTB32, MAST3, STX12, SERPINB13, SPAG16, CBL, IFIT1, ATOX1, KPNB1, PTK2B, HBA1, CHMP2B, QRSL1, RPL28, CS, POLQ, ITGA5, ANXA7, ANGPTL1, NEK10, APC2, IL17B, GPSM2, LIN7B, IRS1, PTPRC, USP17L2, ANK3, MSRB1, HGF, RAB2A, KRT27, FGFR4, RASA2, PPARD, OR5B21, ZBTB17, IRAK3, ASNS, TIMM10B, B2M, PLPP3, KLHL27, ANK2, CDH2, ZNF236, LPIN2, KIFC1, ITSN2, RRAS2, SSRP1, HUNK, RMI2, LRRK2, NME8, LUM, AKT1, ALYREF, RPS29, TRAF6, AGTR2, LRRC19, PYDC2, PDCD6, OLIG2, REL, TRPC7, CALM3, OR10A4, EEF1A2, RNF14, HELB, MMP17, DNAH9, NLGN1, DUSP18, UCHL1, CD9, EIF3D, PSMB8, MAGI2, NDUFA5, PPP1CC, BRINP2, CRKL, SCAP, FSCN2, DGUOK, IRF3, VAMP3, KLHL40, CCNO, FGF19, PAX2, EPS15, SPEG, IKZF4, ATP1A4, EMP2, PRKCZ, GATA4, SRSF10, VAMP7, YY2, KCNG3, BHLHE22, IFT70A, TBC1D3, NTSR1, SOX17, FAS, ETS1, FGD1, FGB, IFT81, ACACB, RASGRP2, MDK, PDE6A, ALS2, ACR, NR1D1, DRD2, GSTM1, PTX3, AZIN1, STOX1, EPOR, SORL1, NDP, CXCR3, SUPT5H, SLC4A5, OPRK1, PCDHGB5, AVPR2, APOD, CD48, PYGB, EYA1, CD46, PDE6B, FCMR, NBPF3, PLA1A, LPIN3, IL5, MAP3K1, STUB1, MOG, FOXA1, SWAP70, SNTG2, H1-2, ITIH3, SOCS6, DHFR, WNT1, PHB1, AVPR1A, SH3PXD2B, DHX34, KLHL21, NSG1, LYN, UBE2F, FIGLA, DYNLT3, ELK3, STEAP3, NEK4, MAP3K13, TLR2, BAK1, CDK14, TAAR2, TAF12, NUDT13, RBM15, OR52E2, CATSPER2, SDCBP, SLC22A4, DGKI, PKNOX2, RPS9, SYNDIG1, MAPK1, SERPINB6, TUBGCP4, PCDH8, CCL21, TUBGCP3, GAL, PDE7A, TAP2, ESPN, SNCA, DLX2, C1QBP, P2RX3, NCAPG2, NMNAT2, BTG4, SLC67A1
Column: pone.0200003.s006.txt--Unnamed_568

Genes (271): CCL3, DNAI1, TRIM37, ASCL1, TRAPPC10, RPS6KA3, CORT, OR52E5, NEIL1, HCLS1, CASP3, SFTPB, RAB7A, ORMDL3, POGZ, GREM1, PPP1R15A, KIF15, GALR1, VAMP4, APOL2, PGK2, MSH4, ITGA2, MAGI3, AGER, YIPF5, CAB39, MARVELD3, CHRNA1, BCR, CSDE1, POPDC1, MASTL, STX1B, PAX6, KDM1A, MST1R, ZSCAN20, FEZ1, CTBP1, MKLN1, LEO1, NCALD, MYOM2, NLRP5, AMACR, KRTAP12-2, IL33, RASGRP1, EPHA6, STRN3, MYADM, ZDHHC2, PRKAR1B, NODAL, PRKCD, RABGAP1, SLC18A1, ENY2, NRG1, KMT5C, SLC7A5, PTK2B, CPOX, DKK1, THPO, KLRC4-KLRK1, H4C13, KLB, RPL26L1, YWHAG, FBXO4, OR2M2, NOS3, FBXL5, FAS, PDGFA, TNF, RRP8, CACYBP, BIRC3, CECR2, SSH1, INS, SPRR2B, TNFRSF11B, GLI3, IGF1, COL11A1, TRAF2, CAPN3, HELB, PIP5K1C, WNT3A, NHERF1, NEFH, PLCXD2, PAK2, SLC29A2, TERF2, RBBP7, ERBB4, APBB1, ATP1A2, CD200, KHK, PTPRC, YARS2, PTK2, INSIG2, RARB, GOPC, PLD6, ART4, CAMK2N1, KRT19, DEFB113, PSMB9, MYO16, TP73, HLA-DQB1, ESPN, NEDD4, BRK1, RIMS1, CLDN4, FGF23, NKX6-3, GOLT1A, CD2, NTRK1, RPL10L, NDUFS6, LRRC70, PSMC1, VEGFC, APOE, POU3F3, ACE, ANG, TLK1, FEZF1, FOXF1, SAA1, SGK3, NCOA4, NSMCE2, APC, POLR1A, DMAP1, CAV1, UBA52, THOC5, ACTN4, NR1D2, OR7C2, HSPB7, GPD2, MYLK2, KLF4, SLC25A37, HLA-DRA, DDIT3, PRKAR2B, PKD2, ITGAV, IFNLR1, NSUN4, AGTR1, SIRT5, MAPT, ID1, KCNIP2, PSMD12, SOS1, EZH2, HHEX, WNT7A, BCL3, EPB41L3, DGUOK, CERS3, WNT6, AUTS2, PSEN1, RASGRP2, PCDHB10, ODAD1, OPRL1, PLA2G4B, IL13, RPS3, KPNB1, RORA, COBL, PLAAT4, RBM12, IFT56, NOS1, PSMC3, PRAMEF11, PTPN5, FXN, BLOC1S2, SNAP47, RILPL1, GPR68, USP8, RNF10, KISS1R, MMP13, RASGEF1B, ACACA, TSPYL2, LYG1, SIRT6, ITGB1BP1, WTIP, SERPINF1, TFDP2, RPS26, OR11A1, HLA-DRB3, TRAP1, CCL21, GMFB, SYNJ1, ZFAT, PLXNA1, SLC34A3, E2F6, PIGG, IL2, SPPL2A, FMO1, DPYSL5, FGB, SMAD2, TFCP2L1, SLC38A2, DYNC2I1, APC2, ADCYAP1, CHRNE, STX1A, TSPO, QRSL1, CRYAB, TOLLIP, SCT, ZNF22, ERBB3, OR2L13, TMPRSS13, ATP8B2, ATP1B1, SNX15, PTGS2, SRFBP1, PDE8A, NCSTN, ABCE1, ADIG, MTOR, SLC9A3, CHMP4B, HELT, MTARC2, JUP, TNP1
Column: pone.0200003.s006.txt--Unnamed_569

Genes (274): FANCG, DNTTIP1, CRLF1, HCLS1, WDR48, KDM5D, CTDSP1, MID2, BIRC2, NR6A1, PPAT, RNF138, ALDH5A1, TAPBP, UPF3B, SKIC2, HOXA10, OR4A16, GUCY2F, CCT5, CDK5RAP2, ACE, CKMT1A, HDAC4, ERRFI1, LIMA1, RAB11FIP3, SPIDR, GPR101, VASP, BOLL, FSHB, ATN1, ORAI2, AVP, GSK3A, PDE1B, TLR3, DMRTB1, RNASE2, KDM3A, WASF2, LAPTM4A, ZNF384, SEMA4B, MADD, RPL29, OPRM1, MRPL3, TFPI2, NDRG4, TBX6, PIAS3, WEE1, CLEC4E, SLC9A1, CDC25C, PRMT5, MYO9B, XPOT, GCK, PPP1R12A, ZNF430, NUP133, AXIN1, SEC24C, NOL3, MCCC1, ICAM1, CHST15, RAB4A, NR1H2, ITGA8, TOX3, PHB1, CCT3, ATF7IP, BCHE, CRCP, CDH13, TMEM39B, EREG, TRIM5, FAM20C, EIF2B2, EME2, CDC45, DLL1, GRIN2C, CETN2, PAPSS2, RUNX2, UBA52, PGK1, GPR12, CEP43, IRAK3, CARD11, TIMM17A, CAMK2D, HDAC6, KDM5A, SEMA3E, SOX10, TFAM, FIBP, HTRA3, ERN2, RPH3A, AGTRAP, CTH, CKAP2, AVPR1A, SERINC1, SLC38A3, DDX39A, ZMYND8, RAC2, FGF10, MALT1, FKBP7, SMYD1, OR51E1, IL6, IL13, ATP8A1, PLEKHF1, CREM, SIAH2, CPEB3, PSME1, MARK3, NCSTN, TMC6, VAPB, SPDYA, ZSWIM6, MAP3K12, CYP2D7, LRRC7, ID2, IFNA13, KRAS, ELOVL6, CXCL10, ARHGAP4, TNNT2, RAD51, ARRB1, CC2D1A, HOMER3, OR51S1, CHRNA9, PIDD1, TNKS, CDK2, SLC12A7, MYPN, SERINC3, ADAM8, TRAP1, NOX4, ATOH8, REP15, KCNH5, TOLLIP, CRHR2, DMTN, TSPO, ELP3, RARA, HORMAD1, ZNF35, ZNF385A, STAG1, NPAS1, ADAMDEC1, COX7A1, ZNF280A, PRKACA, RIMS1, CTR9, FZD6, UGT3A2, CEACAM16, SERP1, RYR2, FZD5, ICAM5, AIMP1, PSMB10, P3H4, PRAMEF12, AMOT, LEP, SDCBP, MUC1, MAP3K1, PXK, PRKCQ, OAT, GSR, GLRX, RPGR, STAMBP, TIMP3, CCNY, SIRT2, ESRRA, SMO, DPYSL3, DMRT1, TGFBR1, DEPDC5, MAP3K6, GUCY2C, CALCRL, GGNBP2, PYM1, IQGAP1, TPR, NUDT15, ATP13A1, RNF14, EPHB1, CALM3, PRKG2, KCNAB1, TRAF6, TMC1, HNRNPK, DNAH3, B9D1, SLITRK4, CCL5, TPM4, TOX4, ADCYAP1, RNF13, FBLN1, CSF2RB, NMB, FAS, THY1, SLC35B3, CCR5, ATXN7L3, RAPGEF3, BAD, NIN, PDGFB, NPAS4, EGFLAM, PARK7, DUSP26, UBE2Q1, TP73, OGG1, ARCN1, TBC1D2, HIF1A, ANKRD6, PITX2, MRPS35, BAG2, HAND2, POU4F3, C9, PPP1R14D, APOL1, CP, KRT32, AJUBA, SYT8
Column: pone.0200003.s006.txt--Unnamed_570

Genes (268): SCAMP2, APC, DSC3, TCP1, EBAG9, VEZT, ZNF189, CELA3A, H1-5, FCER2, DEFB116, CRLF3, TAF1, NPHP1, CLASP1, FAM76A, ZNF335, NPTN, PDC, GALNT11, GABRG1, IL12B, ASAH1, STK33, OR14J1, HTR2B, GCK, VHL, C1GALT1, CHRM4, TIPARP, CAPZA2, ASPSCR1, NRG1, ODAD2, TFDP1, MAPK8, RNF20, IMPDH2, TFAP2B, ADCYAP1, SNRNP40, SMAD1, PPP2CA, OR2A5, ZNF205, MGARP, PAPPA, DNAJC28, HHIP, USP36, PIK3C2G, EDN2, LIMS1, ABHD10, UBR1, RP2, CACNA1D, HOXD9, TIGAR, ABCB10, C4B, NCF4, SLC25A34, CBLC, PRKCI, SCGN, ZNF385A, CBX4, SLAMF6, CYBA, PMVK, TMBIM4, RAB40A, CRY1, HASPIN, CAPN10, CXCR1, UGT8, PACSIN2, DEFB106B, PDPK1, ASB4, CALB2, CLTCL1, EPHA4, CMKLR1, MUC1, FZR1, IRAG2, C8A, LIAS, HHEX, GRK2, KIF15, CDC40, KCNK2, HDAC6, VIL1, PLA2G6, SLC25A3, IL21, NAP1L4, NLRP1, PAXIP1, GOLPH3, RUVBL1, SLC7A1, OXA1L, SLC5A4, ITGB1, RPS6, DVL1, STIM2, KDM1B, HMGB1, CD93, LDHD, ORAI1, IL2RG, PCYOX1, ADAMTS8, NDFIP1, KGD4, PDCD1, UBA52, FKBP1B, ANXA1, HTR3B, ACP3, TGFB1I1, VANGL2, PTTG1, GCFC2, TP53INP1, FOXP3, SMPD1, PFN4, LRP1, PDGFD, QKI, FLAD1, ITGA11, FOXO3, QTRT1, MRPS2, DHCR7, TMEM100, TRIP11, WNT10B, GLRB, GNB1, RAB25, CCL3, INHA, RSL1D1, IZUMO1, NIPSNAP1, DQX1, APOBEC3C, NOG, PLSCR2, EZR, TESK2, JUN, LRRK2, CAPNS1, JPH4, OR10G8, ATP6V1D, GIPC1, PPID, CDC42EP5, AP1AR, SUN2, STK39, HMGB2, HGD, PLEKHF2, P2RX3, NOS3, KLHL25, JUND, PI4KA, ZNF716, TOP3A, RTCB, PALS1, CDC27, LRRC4C, HEYL, RGS14, MBL2, UBE2E2, SLC35B3, CLTC, MDM4, ADRA1A, NFKB2, SFRP2, BCAR3, MED4, BECN1, NDUFAB1, GSTA5, ATOH1, PPT1, HCFC1, CHST13, DPYSL4, NANOGP8, PRMT1, ADRB2, CD274, SUSD1, KCNJ16, RAB10, AIP, KRTAP13-4, ACER3, TMEM17, CCL26, PRKCZ, KAT2A, SMC3, EIF4EBP1, TNFRSF25, TAF7, PNPLA2, HOMER1, CXCR2, NMB, STK32B, MT3, KCND2, CARD11, INTS9, CIRSR, PHC2, SCARB1, OR1D2, AP2A1, TACSTD2, FBXL19, SLC12A5, SPNS2, APOE, MLH3, NOCT, VAMP8, CLU, DNAJC27, CACNA2D1, GGTA1, NR1H2, ADGRB1, OR5B12, NPR2, PSMB5, HNRNPA1, CENPE, INSIG1, RDH8, CNOT6, SEMA3B, SNX9, ARHGAP31, TP53INP2
Column: pone.0200003.s006.txt--Unnamed_571

Genes (270): NSMCE2, NUMA1, TNFRSF1A, VPS33A, PSMB2, ARL8B, EPHA4, NEK4, CERS6, EGR2, PRKCE, CAD, IL1A, TRAF3IP2, GPR4, FOXP2, AR, LGALS13, SAMM50, DNAJB6, ANG, ATP6AP1, PKD1, TBX18, VWC2L, IL6, ACOD1, ADAM8, RAB33B, CRTAM, IFNAR2, FMR1, RFK, FAM20A, ATP2B1, MXI1, WDTC1, OR10Q1, SFRP1, CD320, GATA6, GPATCH2, ELK3, COPZ1, SNF8, SH2B2, RPL8, MKRN2, IGBP1, HNRNPA1, ROBO2, ARF4, FRMD7, SRPRA, SOX17, BRD8, SP3, OR10A6, WAS, SLITRK4, ESM1, CREB3L4, IREB2, OR10W1, EXO1, MAP1LC3A, MUL1, KCNB1, SEH1L, OTUD7B, BMP7, SH3GLB1, DLX5, PAFAH1B2, DLC1, MIS18A, NUAK2, HMGB2, STOML2, HTR3D, CRX, CAB39, GPR15, ATP8B1, LHX2, CR2, SPON2, ETNK2, VCX, PRKAB2, BLOC1S4, KPTN, MAFG, AGER, PRKD1, SLC22A6, TANK, APOD, OR1F1, SLC25A29, PSMA2, PAK1, MESP1, KANK1, MRPL43, GNPAT, GTPBP4, KITLG, TRIOBP, SOAT1, USP27X, MMP11, VRK2, GPR161, ALX1, SCN5A, PTPN6, GTF2A2, CHRNB1, ISG20, SDR39U1, TEK, SOX8, DHRS4, PDYN, MDM2, EFEMP1, EFNA4, HLA-DPB1, PCNA, CDIPT, HIF1A, MAP2, FIG4, INPP5F, PLXND1, ING4, TSSK6, CPS1, TRAK2, GFI1, F11R, NR2F2, ANAPC2, CCNF, CHRND, COPS2, RACGAP1, TUBB6, FBXL7, DNER, CFAP54, PML, COX6A2, KDM4A, KLK14, CHRNA6, CDH23, IL12RB2, CHRM4, OXT, ATP1B1, IFNGR2, DDIT4, PQBP1, PRKCH, OR8J1, TRIT1, CDKL5, NRCAM, NTF4, LYPLAL1, ULK3, LIPT1, MAPK14, TRIM62, MED15, RAMP2, SRD5A3, DUSP10, LTC4S, OR5D14, KCNIP3, ATP6V1G3, TICAM2, SKOR2, PBX3, TGFBR2, MMP13, EPO, PSPH, HP1BP3, GRM8, EEF1A1, CCNA2, LNX2, MTX3, CD276, RAB27A, VAV3, UBE4A, PIAS2, RIC8A, ANXA9, ANK2, TRA2B, SHQ1, MFAP5, MACF1, AKT1, RBM43, PSMC1, SYT7, FGR, RGS14, NKX3-1, TSGA10, DERL2, TNFRSF21, APOH, SLC24A3, ARID3C, OR5I1, PLEKHG4B, NDFIP1, ASZ1, PCGF2, UBE2B, SNAP29, AGFG1, PPP1R10, SENP1, FGF10, GOLPH3, HRH3, KLHL12, SLC38A1, IQCB1, STK3, SNX3, CHRD, MAN1B1, OPN1LW, ZP2, THBS1, PIRT, GALNT3, JAK1, ZNF768, SNAI1, BRCA1, RPTOR, RNF6, ATP5IF1, LATS1, JAKMIP1, LRP6, TLK2, DNAH9, MCU, NANP, MPST, RP1, DTX2, FBLN1, C9, ELOB, MAP2K1, SNTB2, FTCD
Column: pone.0200003.s006.txt--Unnamed_572

Genes (266): DNM3, IFNLR1, PPY, NDST1, NPHS1, HEPACAM, GBA1, PYGO2, CRLF3, CUX1, PPP1R35, ATP6V0A2, APOA1, CHRNB2, STOML2, DNAAF2, ERGIC2, C3AR1, SLC45A4, PHGDH, S100A13, TF, NEFH, OR11H2, ADAM18, TRAF3, SCRT2, UBB, CUL7, RIOX1, CDKN2B, GRINA, BRINP3, AHNAK, ALDH2, BUB1, C1QTNF2, ZFPM1, PGAM2, GCG, DAPK1, RPS27A, PLK1, SAMD8, CBX1, SWAP70, ASAP3, TMBIM6, IRF4, KIDINS220, ADHFE1, RP1, FARP2, PLEKHA7, DCP2, ATP8A1, RB1CC1, RTN3, IFNB1, USH1G, HUS1, C2, RET, ID3, PIGP, USP9X, HGF, MTNR1A, OR5H6, WASL, FERMT2, OPRM1, TXNDC2, GPM6A, UBR5, RND1, APOBEC1, CCNH, PRKACA, NIPAL4, GALT, KCNB1, MIB1, MSX1, NME1, SNCA, HLA-DQB2, NUDT2, DOCK2, ARL10, TSKU, CAD, NACC1, RPS3, SLC34A2, RGN, MYLK2, ADAM15, GPHRA, KCNB2, RIC8A, EXO1, PIBF1, MAST1, PAX7, GATA2, ZFP82, ATP6V1B1, LIAT1, PLXNB2, SLC12A9, GRSF1, EDN3, CDK5, ULK3, AKAP17A, UCMA, FGA, DYDC1, CCL19, RPL13, CDC5L, EPHB3, HLA-DOA, RCHY1, SERPINF1, MAML1, FCGR1A, HERC4, GNA14, DPM3, AP1S2, BMAL1, CAV2, OR6C75, ADGRL1, B4GALT5, PTP4A3, EYA3, HMGA2, IMPDH2, ADCYAP1, PROS1, MAPK4, PSMC2, SOX11, PTPRN2, BMPR1A, AVPI1, DGKG, RAD50, OGT, MECOM, FLT3LG, DPY19L2, CACNA1E, HID1, CIRBP, FOXN4, CHERP, CPA4, WLS, CALM2, MRPL21, NODAL, JUP, USP16, LRRC4C, PLTP, ZDHHC22, PSMA5, SYK, CXCL12, PLCD3, MXI1, PKD1L3, VAMP2, FPR2, GPR27, POLR2J, TGM2, MMP24, TTBK2, FGF2, BDH2, RAB29, ELK3, NIFK, HLA-DRB5, AADAT, IRAK2, CD84, VRK2, SLC29A1, PTP4A2, RAB9A, JTB, EXOC8, SERINC2, UPF1, APOA4, CTNNB1, SFXN2, SGK1, CLDN14, PYCR3, TNFRSF13C, NUP160, ABL1, PQBP1, LONP1, PTCH1, YWHAQ, OR2C1, GHRL, FYN, TULP1, SERINC3, MTCH2, HPCA, AARS1, HRAS, MAPK3, DDX6, IL4, UCP3, PTPN5, SFRP5, ATP6V1E1, ART4, MARCKS, LCN2, COX18, TRIM27, CARF, GLP1R, TRIM68, LONRF1, RPL26, DSG2, SIRT2, GTF2H1, ENDOU, LYN, OR9A4, CHRM1, CXCL10, KIAA0586, SLC16A1, GGH, SERPING1, RP2, SLC5A5, ABCC10, IL33R, JARID2, RTRAF, ZNF502, SLC17A9, TMEM59, MEGF11, SOX17, DSG4, PCYOX1, PRSS33, SLC26A8
Column: pone.0200003.s006.txt--Unnamed_573

Paper: PMC6049916 (part 110 of 145)
